Gene lists read by software from the paper's tables and supplementary files (Rummagene). Names were converted to human gene symbols, whatever the organism studied; row order is not kept.

Genes (22): A2M, ATIC, CAD, CLTC, DCTN1, EML4, FN1, HIP1, KIF5B, MSN, NPM1, PPFIBP1, RANBP2, SEC31A, SPTBN1, SQSTM1, STRN, TFG, TPM3, TPM4, TPR, VCL
Column: 41698_2023_Article_449.nxml--ALK_partners
Caption: cancer because they are pharmacologically tractable. A variety of fusions have been described (Table **2**)  Examples of ALK translocations, chromosomal locations, and relative frequencies in solid and hematologic malignanciesATICA2MCLTCRANBP2TPM3 and TPM4PPFIBP1SQSTM1HIP1DCTN1TPREML4KIF5BSPTBN1CADSTRNVCLTPM3TPM4FN1TFGRNF213/ALO17NPM1MSNSEC31A

Paper: PMC10542332
